Paper: PMC6668488
Source: Rummagene, which extracts columns of genes from supplementary tables. Genes are given as human symbols even where the study used another organism, and not in the table's order.

Column: Table_2.xlsx-Table_S2-Unnamed_8
Caption: leading edge genes enriched in each of the seven gene sets is provided in **Supplementary Table S2**  Click here for additional data file
Genes (264): ABCB6, ABCE1, ACP1, ACSL3, ACTR2, ADM, AIMP2, AKAP12, ALDH18A1, ALDOC, AMPD3, ANKZF1, APBB2, APEX1, ARFGAP1, ATF4, ATOX1, ATP2A2, ATP2B1, ATP2B4, ATP5MC1, ATP6V1D, ATRX, B3GAT1, B4GALT4, BCL2, BHLHE40, BIK, BMPR1A, BNIP3L, CALR, CANX, CAT, CCN1, CCN2, CCNG1, CCT2, CCT5, CCT6A, CCT7, CD9, CDKN2D, CEBPG, CELF2, CHPF2, CNBP, CNOT2, COG2, COX5A, CSRP2, CUL1, CXCR4, CYC1, DDAH1, DDIT3, DDIT4, DDX18, DDX21, DEK, DLC1, DUSP1, EDEM1, EEF1B2, EGLN2, EGLN3, EIF1AX, EIF2S2, EIF3B, EIF3D, EIF4EBP1, EIF4H, ENO1, ERBB2, ERCC2, ERH, ERO1A, EXOSC2, EXOSC7, FAM120A, FKBP2, FOS, FTL, GAPDH, GCLC, GCLM, GCNT2, GGA2, GLO1, GLRX, GLRX2, GMPPA, GMPS, GOSR2, GOT2, GPC4, GPX4, GYS2, H2AZ1, HK2, HMOX1, HNRNPA1, HOMER1, HPRT1, HSPA4, HSPA5, HSPA9, IARS1, ID1, IDH1, IDI1, IGF1R, ILF2, IMP3, IRS2, KDELR3, KIF2A, KPNB1, LAMC1, LCT, LOX, LPAR1, LSM4, M6PR, MAD2L1, MAP3K1, MBP, MCM4, MCM6, ME1, ME2, MED24, MYH9, NAMPT, NCBP2, NDST2, NEDD4L, NFIB, NFKB1, NIPBL, NME1, NOLC1, NOTCH2, NQO1, NT5E, NUFIP1, NUP205, ODC1, OXSR1, P4HA1, PAM, PCNA, PDGFRB, PDIA5, PDLIM1, PFKFB3, PFKP, PGAM1, PGK1, PGM1, PHB2, PHF3, PHGDH, PMM2, PMP22, PNRC1, POLR3G, PPARGC1A, PPP1R15A, PPP1R3C, PRDX4, PRDX6, PRKCA, PRPF31, PSMA1, PSMA2, PSMA4, PSMA7, PSMB2, PSMC4, PSMC6, PSMD13, PSMD14, PSMD7, PTPA, QDPR, RAB1A, RACK1, RAN, RARS1, RBPJ, RDH11, RFC4, RIT1, RPA1, RPL14, RPL18, RPLP0, RPN1, RPS10, RPS3, RPS5, RRM1, RXRA, SDC3, SERPINE1, SET, SF3A1, SF3B3, SFMBT1, SHMT2, SIAH2, SIPA1L1, SLC2A1, SLC2A5, SLC37A4, SLC6A6, SLC7A1, SLC7A11, SLC7A5, SMAD7, SNRPD2, SNRPD3, SOD1, SQSTM1, SRD5A1, SRD5A3, SRM, SRPRA, SRPRB, SRXN1, SSB, SSR1, STIP1, SYNJ2, TARDBP, TBK1, TCP1, TFDP1, TFRC, TGFBR2, TMEM45A, TOMM40, TPD52, TPI1, TRA2B, TXN, UBA2, UBE2D3, UBE2E1, UNG, USO1, VCAN, VDAC3, VEGFA, WARS1, WFS1, XBP1, XPO1, XPOT, XRCC6, YWHAQ, ZBTB17, ZFP36, ZNF292

Column: Table_4.xlsx-Table_S4-Table_S4_Leading_edge_genes_contributing_to_enrichment_of_oxidative_phosphorylation_pathway_by_toxic_Mn_exposure_0_vs_100μM_limma_t-test
Caption: sets for adaptive and toxic Mn response are provided in Supplementary Table S3 and **S4**  Click here for additional data file
Genes (75): ACADSB, ACAT1, AFG3L2, ATP1B1, ATP5F1A, ATP5F1B, ATP5F1C, ATP5F1E, ATP5PB, ATP5PD, ATP5PO, ATP6V0B, ATP6V0E1, ATP6V1C1, ATP6V1D, ATP6V1E1, ATP6V1F, ATP6V1G1, ATP6V1H, BDH2, COX11, COX15, COX17, COX5A, COX7B, COX7C, CPT1A, CYB5A, DLAT, DLST, FABP5, FDX1, FH, GOT2, HADHA, HADHB, HSPA9, IDH1, IDH2, ISCA1, LRPPRC, MDH2, MFN2, MGST3, MRPL15, MRPL35, MRPS12, MRPS22, MRPS30, NDUFA3, NDUFA8, NDUFA9, NDUFAF5, NDUFB6, NDUFC2, NDUFS1, NDUFV2, NNT, OAT, OGDH, OPA1, PDHA1, PDHX, PHB2, PHYH, PMPCA, SLC25A12, SLC25A3, SUCLA2, SURF1, TIMM17A, TOMM22, TOMM70, UQCRFS1, VDAC3

Column: Table_1.xlsx-Table_S1-Table_S1_List_of_488_differentially_expressed_genes_in_response_to_cellular_Mn_dose_linear_regression_P_0_05_or_VIP_2_0
Caption: significant at VIP > 2. Details on these 488 discriminatory transcripts are provided in **Supplementary Table S1**  Click here for additional data file
Genes (381): ABCC2, ABHD14B, ABHD15, ABRAXAS2, ACMSD, ACOT7, ACTR8, ADAMTSL4, ADAMTSL5, ADGRA3, AFF3, ALDH3A2, ALLC, ALOX12, ALPK3, ALX3, ANAPC4, ANKRD37, ANKRD53, ANP32E, ANXA4, ARAF, ARHGAP27, ARMC5, ARMH3, ASCL3, ASGR1, ATL3, ATMIN, BAD, BAIAP2, BAIAP2L2, BBS1, BICRAL, BIK, BLOC1S2, BMP8A, BMPR1A, BOC, BRD2, BRD8, BSDC1, BTBD3, BZW1, C11orf42, C16orf95, C1orf146, C21orf58, C22orf39, C2orf68, CABYR, CATSPER2, CC2D2B, CCDC191, CCDC28A, CCDC28B, CCN1, CD82, CDC27, CDH22, CDH23, CDIN1, CENPP, CEP83, CFAP100, CFAP96, CFDP1, CHD2, CHRNA9, CHURC1-FNTB, CIAO2A, CLDN4, CLHC1, CLRN3, COL4A2, COL4A3, COPS7B, COPS8, CREBBP, CSNK2A2, CSTF3, CXCR4, CYB561D1, CYP8B1, DAAM1, DAPK2, DBF4B, DCAF4L1, DCAKD, DCST1, DCTN5, DENND1A, DESI1, DGKK, DICER1, DIRAS2, DMAC2L, DNAH2, DNAJB11, DNASE1, DNHD1, DPCD, DRD4, DRICH1, DRP2, DSE, DTWD2, DYM, ECI2, EEF1D, EEPD1, EFCAB12, EFNA4, ELMOD1, ELP1, ENC1, ENOX1, ERMAP, ETV1, EXOC1, FAM184B, FAM228A, FAM53A, FASTKD2, FBXL6, FLCN, FOXA3, FOXE1, FRAT2, FREY1, FRK, FRRS1L, FUCA2, FUT4, FZD9, GANAB, GAPDHS, GAPVD1, GATA4, GCSH, GLP1R, GNB5, GPHRA, GPR52, GPX1, GRID2IP, GRIN3B, GSDMB, GSKIP, GTF2H1, GTF2I, GTPBP8, GTSF1, H2AC11, H2AC6, HBEGF, HHIP, HIVEP3, HSD11B1L, HSD11B2, HUS1, IAH1, IARS1, IL23A, IMPA2, INHA, ITM2C, IVD, JUN, KATNAL2, KCNE5, KCNJ5, KDM2A, KDM2B, KDM6A, KHDC4, KIAA0825, KIAA1586, KLHL10, KXD1, LANCL1, LDLRAD3, LEAP2, LIG4, LNP1, LRCH3, LRRC19, LRRIQ3, LRRN1, LYN, MAGEA3, MAGEB10, MAGIX, MAPDA, MAPKAPK3, MAPKAPK5, MARCHF3, MAX, MCCC1, MEAK7, MED24, MEDAG, METTL9, MIF4GD, MIPEP, MKRN2, MLEC, MSANTD3-TMEFF1, MSH6, MTHFD1L, MVB12B, MYADML2, MYO15A, MYO18A, NAGS, NCOR1, NDUFAF5, NHLH1, NHLRC4, NICN1, NIPA1, NMU, NR2F1, NRDC, NRSN1, NSL1, NSUN6, NTNG2, NUDT13, NUP214, NUTM2A, NUTM2B, OCM, ODAD4, OGFRL1, OIP5, OR1F1, OSGIN1, OTUB1, OXSR1, OXT, PARVA, PCBP4, PCLAF, PCOLCE2, PDIA6, PEAR1, PFN4, PHKG2, PI4KB, PLPBP, PLXDC1, POTEI, PPFIA3, PPP1R3E, PPP3CC, PRDM12, PREX1, PROB1, PSMD10, PSTPIP1, PTGER1, PTK2B, PTOV1, PUF60, R3HDM2, RALGAPB, RGPD3, RGS3, RHBDD1, RLF, RNF19A, RNF212, RNF24, RNLS, RNPC3, RPS6KA2, RPS6KL1, RPS9, S1PR4, SAMD15, SAXO2, SCARA3, SCARF2, SCGB3A2, SEPTIN3, SERF2, SFMBT1, SKIDA1, SKP2, SLC10A7, SLC12A7, SLC16A1, SLC25A41, SLC35A2, SLC38A5, SLC39A1, SLC39A8, SLC9A2, SMC1A, SMCO4, SNX20, SPATA2, SPIRE1, SPZ1, SRP54, SSU72, STK38, STX3, SUOX, SYCE3, SYNE4, SYNPO2L, SYNRG, SYS1, SYVN1, TAF12, TAF5L, TAS2R3, TATDN3, TCEAL8, TCERG1, TECTA, TERF2, TEX46, TEX9, TF, TGM1, TMC2, TMEM176B, TMEM233, TMEM242, TMEM38A, TMEM52, TMEM80, TMEM86A, TOX4, TRIM16, TRIM45, TRIM68, TSPAN7, TTC7A, TUBGCP5, TUT4, TYRP1, UBE2V1, UBR5, UGT3A2, UPK1B, USP33, USP39, USP50, UTP15, VASH2, VGLL4, VIL1, VPS53, VSIG10, WDR88, WNT2B, XBP1, ZC2HC1B, ZC3H11D, ZDHHC3, ZFP2, ZFP82, ZIC1, ZIC4, ZMYND11, ZNF185, ZNF274, ZNF354A, ZNF408, ZNF540, ZNF594, ZNF608, ZNF654, ZNF668, ZNF862, ZP3, ZZZ3

Column: Table_3.xlsx-Table_S3-Table_S3_Leading_edge_genes_in_protein_secretion_gene_set_enriched_by_adaptive_Mn_exposure_0_vs_10μM_limma_t-test
Caption: protein secretion pathway as an adaptive response to physiological Mn dose are provided in **Supplementary Table S3**  Click here for additional data file
Genes (31): ADAM10, AP1G1, AP3B1, ARFGAP3, ARFGEF1, ARFGEF2, ATP7A, BET1, CLN5, CLTC, COG2, GOSR2, KIF1B, LAMP2, MAPK1, NAPG, PAM, RAB14, RAB22A, RAB5A, RAB9A, SH3GL2, STX12, STX7, TMED10, TMED2, TMX1, USO1, VAMP3, VPS4B, ZW10
